Paper: PMC8547653
Gene lists read by software from the paper's tables and supplementary files (Rummagene). Names were converted to human gene symbols, whatever the organism studied; row order is not kept.

Column: Table_1.xlsx-Sheet1-Symbol
Caption: out through an online bioinformatics platform ( Figure 4A ; more details shown in **Supplemental Table 1**)  Click here for additional data file
Genes (13): FOS F2 CHEK2 PLAU F10 DUSP1 MAPK3 PLAUR CCNA2 GAPDH BCL2A1 NFKB1 TNF

Column: fendo-12-714909.nxml--Genes
Caption: showed that each gene had no correlation with clinical single factors, as detailed in **Table 4**  Clinical correlation analysisCCL2ANPEPCLEC4MSCARA3CPABCA4KHKSLC8A1ZYG11BGHRTNFFOSL2PLAUriskScore
Genes (13): CLEC4M SCARA3 CCL2 CP KHK ZYG11B ABCA4 GHR ANPEP FOSL2 TNF PLAU SLC8A1
